Gene lists read by software from the paper's tables and supplementary files (Rummagene). Names were converted to human gene symbols, whatever the organism studied; row order is not kept.

Genes (178): ADAM12, ADAMDEC1, AIM2, ALB, AMTN, AMY1A, APOBEC3A, APOBEC3B, AQP9, ARSF, ATP2B3, ATP6V0D2, BPI, BRINP2, BRINP3, CA9, CAPN9, CCL20, CCL7, CCNA1, CD207, CD80, CDC45, CDH12, CDH3, CDKN2A, CLSPN, CNGB1, CNTNAP2, CRABP1, CRISP2, CRISP3, CSF2, CTNNA2, CTRB2, CTSE, CTSV, CXCL10, CXCL11, CXCL13, CXCL9, CYP27B1, CYP27C1, CYP2F1, CYP2W1, CYP3A4, CYP3A5, DCC, DKK1, DMRTA2, DPF1, EPHA5, FCAR, FIBCD1, FLG2, FOLR1, FOSL1, FOXA3, FOXL2, FOXM1, FOXN4, GABRA4, GABRG1, GADD45G, GBP5, GBX2, GFAP, GJB1, GNGT1, GP5, HAVCR1, HGD, HMGA2, HOXA1, HOXA10, HOXC11, HOXC9, HOXD10, HOXD11, HPR, HSPB2, IBSP, ICOS, IDO1, IL11, IL24, INHBA, KLK14, KPLCE, KRT17, KRT23, KRT32, KRT33B, KRT36, KRT40, KRT76, KRT84, KRT85, KRTAP11-1, KRTAP13-1, KRTAP13-2, KRTAP3-1, LAIR2, LAMA3, LAMC2, LGR6, LHFPL3, LHX2, LHX5, LIPG, LRAT, LTF, LY6K, LYPD2, MCEMP1, MELK, MMP1, MMP11, MMP12, MMP13, MMP7, MMP8, MMP9, MOBP, MYBL2, NETO1, NLRP10, NOS2, NR2E3, NTNG1, OAS3, OCA2, ODC1, OLR1, ONECUT2, OTC, PAPPA2, PAX6, PCDH10, PCSK9, PPEF1, PPP4R4, PROK1, PROK2, PSORS1C2, PTHLH, RSPO1, RSPO4, SDS, SFTPA2, SH2D5, SKA1, SLC12A1, SLC38A8, SLC44A5, SLCO1B3, SLITRK5, SOX11, SPINK1, SPINK13, SPINK9, SPOCD1, SPP1, TCEAL6, TCHH, TERT, TFF3, TFPI2, TIGIT, TNIP3, TOX3, UNC5D, VAX1, VTCN1, WIF1, WNT7B, ZIC2, ZIC5
Column: 42003_2026_10458_MOESM4_ESM.xlsx-Fig_1e_s3a-Unnamed_0

Genes (9): CCL20, CCL7, CSF2, CXCL10, CXCL11, CXCL13, CXCL9, MMP1, MMP9
Column: 42003_2026_10458_MOESM4_ESM.xlsx-Fig_1e_s3a-Name

Paper: PMC13785586
